Paper: PMC4574158 (part 2 of 2)
Source: Rummagene, which extracts columns of genes from supplementary tables. Genes are given as human symbols even where the study used another organism, and not in the table's order.

Column: pone.0136417.s006.xlsx-Blad1-Unnamed_2
Genes (1368): AAMP, AASDHPPT, ABCA12, ABCC1, ABHD13, ABHD16A, ABHD18, ABHD4, ABR, ACOX1, ACSL3, ACTL8, ACTN2, ACTR5, ACY3, ADAM20, ADAM23, ADAP1, ADCY6, ADK, AGAP2, AGRN, AGTPBP1, AHCYL1, AHCYL2, AHNAK, AHR, AHSA1, AIP, AK3, AK8, AKAP1, AKR1B15, AKTIP, ALAS2, ALCAM, ALG9, AMOT, AMPD3, AMY1A, AMY2B, AMZ2, ANAPC10, ANAPC16, ANAPC2, ANAPC7, ANKRA2, ANKRD12, ANKRD36, ANKRD55, ANO5, ANP32B, ANXA1, ANXA8, AP1G1, AP1S1, AP1S2, AP2B1, AP3M1, AP3M2, API5, APOA1, APOB, APOBR, APOD, APOL3, APOOL, AQP3, ARAP1, ARF1, ARF3, ARFGEF2, ARFIP2, ARGLU1, ARHGAP17, ARHGAP35, ARHGEF1, ARHGEF9, ARID2, ARID5A, ARK2N, ARL1, ARL17A, ARL5A, ARL6IP5, ARMC9, ARMH3, ARPC5, ARRDC1, ASB1, ASCC2, ASH1L, ASPM, ASPSCR1, ASTN2, ATG4C, ATG9A, ATOSB, ATP11C, ATP1A1, ATP1A2, ATP2C1, ATP5F1C, ATP5F1D, ATP5PB, ATP5PO, ATP6AP1, ATP6V1A, ATP6V1C1, ATPAF1, ATRIP, ATRN, ATXN10, AURKAIP1, BACC1, BAG5, BBS5, BCAR3, BCAS4, BCKDHB, BCL2A1, BCS1L, BET1, BLTP2, BLVRA, BMS1, BNIP2, BOD1L1, BOP1, BPIFB1, BPNT1, BRAT1, BRCA2, BRD7, BRD8, BRWD1, BTBD1, BTLA, BTN1A1, BUB1B, BUD13, C12orf57, C19orf25, C1QBP, C1orf94, C3, C3orf38, C6orf89, CA2, CAB39, CACNB4, CADPS2, CAMK4, CAMLG, CAMTA2, CAND2, CAPG, CAPZA2, CARNMT1, CASP3, CASP8, CBX6, CC2D2A, CCAR2, CCDC107, CCDC127, CCDC141, CCDC144A, CCDC22, CCDC25, CCDC47, CCDC59, CCDC63, CCDC66, CCDC69, CCDC85B, CCDC88A, CCDC88C, CCNA2, CCNC, CCNDBP1, CCNI, CCNT2, CCR8, CCT4, CD109, CD2AP, CD48, CD58, CD72, CDC14A, CDC40, CDC42EP4, CDC45, CDC6, CDC7, CDC73, CDCA2, CDCA4, CDCA7, CDIP1, CDK1, CDK11A, CDK2, CDK4, CDK5RAP1, CDK7, CDK9, CDKN1C, CDR2, CDV3, CDYL, CEP104, CEP76, CEP83, CERT1, CFB, CHAMP1, CHCHD3, CHERP, CHFR, CHMP7, CIITA, CKAP4, CKAP5, CKS1B, CKS2, CLASP2, CLIC3, CLIP4, CLK4, CLPP, CLPTM1L, CMC1, CMC2, CMPK1, CNOT12, CNOT8, CNPPD1, CNTROB, COG4, COG8, COMMD3, COMMD8, COMT, COPB1, COPE, COPS2, COPS3, COQ10B, COQ6, CORO1C, COX14, COX4I1, COX6A1, COX6C, CPA5, CPEB4, CPSF1, CPSF2, CPSF7, CPT2, CROT, CRYZ, CSDE1, CSK, CSNK2A1, CTBP2, CTC1, CTNNBL1, CTSG, CTSS, CTTNBP2NL, CUL4B, CXorf38, CYP1B1, CYP4X1, CYTH1, DAPK1, DBNL, DCAF12, DCAF15, DCAF4, DCBLD2, DCK, DCLK2, DCLRE1C, DDHD2, DDI2, DDIAS, DDIT4, DDR1, DDX10, DDX17, DDX19A, DDX39A, DDX39B, DDX47, DDX54, DDX56, DDX60L, DENND4C, DERL1, DGKA, DHFR2, DHODH, DHRS4L2, DHX15, DHX16, DHX29, DIAPH1, DIAPH3, DICER1, DIS3, DLG5, DLGAP1, DLGAP4, DMXL2, DNAJB1, DNAJB12, DNAJB2, DNAJC16, DNAJC18, DNAJC30, DNPH1, DOK1, DONSON, DPY19L4, DPYD, DPYSL2, DRG1, DSEL, DSG3, DSN1, DTL, DUSP2, DUSP7, DYNC1I1, DYNC2I1, DYNLL1, EBF1, ECHS1, ECT2, EEA1, EEF1AKMT2, EHMT1, EIF1B, EIF2AK1, EIF2B2, EIF3G, EIF3I, EIF4A2, EIF4A3, EIF4E, EIF4E1B, EIF4G3, EIF4H, EIF5A2, EIPR1, ELF1, ELOB, ELP2, ELP4, EMC1, EMC8, EME1, EMG1, ENOPH1, ENSA, ENTREP3, EPB41L4B, EPG5, EPHB2, EPX, ERAP2, ERCC2, ERCC4, ERI2, ERI3, EVC, EWSR1, EXD2, EXOC3, EXOC7, EXOSC3, EXOSC7, EXT2, EZR, FAABTP, FAHD2A, FAM120B, FAM161A, FAM32A, FANCI, FANCL, FAR2, FARP2, FBXL14, FBXL4, FBXL5, FBXL6, FBXO10, FBXO21, FBXO31, FBXO33, FBXO4, FBXO42, FBXO44, FBXO5, FBXW7, FBXW8, FEM1B, FERMT2, FERMT3, FGA, FGFR1OP2, FH, FHAD1, FIP1L1, FIRRM, FKBP3, FLAD1, FLYWCH1, FNDC3A, FNIP1, FNIP2, FNTA, FOS, FOXK2, FOXM1, FPGS, FRG1, FRMD4B, FSCN1, FTSJ1, FUBP1, GABARAPL2, GADD45GIP1, GAK, GALNT2, GANAB, GAPVD1, GART, GATAD2B, GATC, GATD3, GBF1, GBP1, GBP5, GCA, GCC1, GCC2, GCLM, GEMIN6, GET3, GFPT2, GGA2, GIGYF2, GIPC1, GLE1, GLMN, GMDS, GNAI2, GNAI3, GNB2, GNPDA1, GNPDA2, GOLM1, GORAB, GPATCH2L, GPATCH4, GPATCH8, GPBP1, GPD2, GPHN, GRAMD1A, GRB2, GRK2, GRM8, GSK3B, GSTM4, GTF2B, GTF2H2C, GTF2H3, GTF2H5, GTF3C5, GTPBP8, GUCY1A1, GUCY1B1, GUCY2F, H1-0, H2AX, H3C1, H3C15, HABP4, HACL2, HADHB, HAGHL, HAPSTR1, HAUS7, HBP1, HCST, HDGF, HEATR5A, HECTD4, HECW1, HELZ2, HEMK1, HERC1, HERC2, HERC4, HEXA, HGF, HHIP, HID1, HIGD1A, HINT1, HIRA, HIVEP1, HJURP, HLA-DRB5, HLA-F, HNRNPA1, HNRNPDL, HNRNPM, HPS3, HPS5, HRG, HROB, HSD17B10, HSH2D, HSPA13, HSPA14, HSPB1, HSPBAP1, HSPE1, HTN3, HTT, HYCC1, HYLS1, IDI1, IER2, IER3IP1, IFI30, IFT25, IGF1, IGF2BP3, IGSF8, IK, IKBKG, IL17RB, IL1R2, IL1RN, IL2RB, ILF3, ILK, INSIG1, INTS14, INTS4, INTS9, IPCEF1, IPO11, IPO7, IPO8, IPPK, IQSEC1, IREB2, IRF2BP1, IRF2BPL, IRF7, IRF8, ISCU, ITCH, ITM2A, ITM2C, ITPA, ITPK1, IVD, IVL, KANK2, KAT2A, KAT6A, KAT6B, KBTBD4, KCNAB2, KCNK10, KCTD1, KCTD2, KDM2B, KDM4A, KDM5A, KDM5C, KDM6B, KDSR, KHNYN, KIAA0513, KIF18A, KIF26B, KIFC1, KL, KLF10, KLHL12, KLHL13, KLHL15, KLHL21, KLHL29, KMT2A, KMT2C, KMT2D, KMT5A, KPNA2, KRABD5, KRI1, KRT6A, KRT6C, KRTDAP, KSR1, LACRT, LAMP1, LARGE1, LARP1B, LARP4, LARS1, LBR, LCN1, LCP2, LDHB, LDLR, LEMD3, LGALSL, LIAS, LIG1, LPCAT1, LPCAT4, LPIN2, LRIG3, LRPAP1, LRRC20, LRRCC1, LRRK2, LRSAM1, LSM14B, LSM2, LSM8, LTA4H, LTB, LTN1, LYPLA2, LYPLAL1, LYRM1, LYZ, MACC1, MAD1L1, MAF1, MAGED2, MALT1, MAN2C1, MAP1B, MAP3K3, MAP3K7, MAP3K8, MAP4K1, MAPK11, MAPK14, MAPK6, MAPK8IP2, MAPK9, MAPKAP1, MARK2, MCCC1, MCM2, MCRS1, MED14, MED17, MED25, MED6, METTL1, METTL13, METTL15, METTL16, METTL5, MFAP1, MGLL, MGME1, MGST3, MICU1, MICU2, MIEF1, MIOS, MITD1, MIX23, MLYCD, MMP17, MMS19, MOAP1, MOB3A, MOCS2, MON1B, MON2, MORC4, MOXD1, MPHOSPH9, MPI, MRPL11, MRPL41, MRPL43, MRPS22, MRPS7, MRTFA, MS4A1, MSH5, MSL3, MTA3, MTCL2, MTFR2, MTMR3, MTMR6, MTOR, MTREX, MUL1, MVD, MXD4, MYL10, MYL12B, MYLIP, MYNN, MYO5A, N4BP1, NBEAL2, NBN, NCAPG, NCBP3, NCK2, NCOR1, NDE1, NDEL1, NDUFA12, NDUFAB1, NDUFAF4, NDUFB1, NDUFB10, NDUFB3, NDUFS3, NEDD9, NEMF, NET1, NFKB1, NFKBIE, NFYC, NGDN, NGLY1, NIBAN1, NIN, NINJ2, NISCH, NKIRAS1, NME7, NNT, NOC4L, NOCT, NOL10, NOL8, NOMO3, NOP14, NOP16, NOTCH1, NPL, NR2F2, NSMCE1, NSMCE2, NSMCE4A, NSUN4, NSUN6, NTHL1, NUDCD1, NUDT12, NUFIP2, NUMA1, NUMB, NUP133, NUP88, OARD1, OBSCN, OCA2, OCIAD1, OCIAD2, OGFOD1, OPA3, ORC1, ORC2, ORM1, ORMDL2, OSBPL11, OSBPL5, OSBPL8, OSBPL9, OSGIN2, OTULIN, OXCT1, OXTR, P3H2, PA2G4, PAF1, PALS2, PAN2, PANK3, PAQR4, PARD3, PARP10, PARP15, PARP3, PARPBP, PARVG, PATL1, PATZ1, PAXIP1, PBDC1, PCCB, PCDHB14, PCGF1, PCID2, PCM1, PCMTD2, PCNT, PCYT1A, PDCD6IP, PDCD7, PDF, PDIA6, PDLIM1, PDLIM2, PDPK1, PELP1, PEPD, PER1, PES1, PEX12, PEX14, PEX16, PEX5, PEX6, PFDN4, PFDN5, PFKM, PGAM1, PGAM5, PGP, PHACTR1, PHF11, PHF21A, PHF23, PHF3, PHF8, PI4KA, PIGB, PIGR, PIK3CD, PIK3R1, PIK3R3, PIK3R6, PIN1, PIP4P2, PITHD1, PITPNM1, PKHD1L1, PKLR, PKMYT1, PKNOX1, PLD1, PLEKHB1, PML, PMM1, PMM2, PMPCA, PNPO, POGLUT1, POLA2, POLD2, POLDIP2, POLG, POLK, POLR1B, POLR1C, POLR3B, POLR3D, POLR3E, POLR3G, POM121, POM121C, POP1, PPA2, PPCDC, PPCS, PPIB, PPIG, PPIP5K1, PPL, PPM1G, PPP1CB, PPP1R15B, PPP1R21, PPP1R8, PPP1R9B, PPP2R5C, PPP2R5D, PPP2R5E, PPP4R2, PPP6R3, PREPL, PRKAR2A, PRKRA, PRMT2IP, PRMT3, PRMT5, PROSER1, PRPF6, PRPS2, PRR12, PRR14, PRRC2B, PRTN3, PSIP1, PSMA7, PSMB10, PSMB6, PSMD6, PSME3, PSME4, PSMG4, PTDSS1, PTEN, PTGR3, PTGS1, PTH1R, PTK7, PTOV1, PTP4A3, PTPN1, PTPN14, PTPN22, PTPN23, PTPN6, PTPN9, PTRHD1, PUM1, PUM2, QARS1, R3HDM1, RAB10, RAB11A, RAB21, RAB7A, RABGAP1L, RABGGTA, RABL3, RAD18, RAD50, RAF1, RAP2C, RARS1, RASA3, RBBP4, RBBP6, RBCK1, RBM26, RBM27, RBM43, RBMXL1, RBSN, RCC1, RCOR3, RDX, RESF1, REST, REV3L, REXO1, RFC4, RFC5, RFX3, RFXANK, RHOF, RHOH, RIN3, RING1, RIPOR1, RMDN3, RMND5B, RND3, RNF121, RNF133, RNF20, RNF25, RNFT1, RNH1, ROCK1, ROCK2, RORA, RPAP2, RPL10, RPL11, RPL12, RPL13A, RPL18, RPL24, RPL27, RPL32, RPL37A, RPL6, RPP14, RPRD2, RPS10, RPS13, RPS14, RPS26, RPS28, RPS3A, RPS4X, RPS6KA4, RPS6KB1, RPS9, RPUSD1, RPUSD2, RRAGB, RRBP1, RRP12, RSL1D1, RSRC1, RTCA, RTCB, RUNX3, S100A10, S100A14, S100A4, S100A7A, SAE1, SAMD9, SAMHD1, SARS1, SBDS, SBF1, SCAI, SCGB1D1, SCGB1D2, SCGB2A2, SCIMP, SCLT1, SCOC, SCPEP1, SDCBP, SDF4, SDHAF1, SDHB, SEC11A, SEC61B, SENP7, SEPTIN1, SEPTIN11, SERF1A, SERINC2, SERPINB5, SETD3, SETDB1, SETX, SFN, SGF29, SGSH, SHMT2, SIDT1, SIRT6, SKAP2, SLAIN1, SLC12A2, SLC16A13, SLC1A5, SLC22A2, SLC25A1, SLC25A38, SLC25A40, SLC25A43, SLC2A1, SLC2A3, SLC30A7, SLC35A3, SLC38A7, SLC38A9, SLC5A6, SMAD1, SMAD3, SMARCC1, SMARCC2, SMC5, SMG9, SMIM15, SNAPC4, SNRNP70, SNRPB2, SNW1, SNX7, SON, SOS2, SOWAHD, SPAG1, SPART, SPATA13, SPCS1, SPECC1, SPIN4, SPOPL, SPRYD3, SPSB3, SPTBN2, SQLE, SRC, SRCAP, SRF, SRGN, SRP9, SRPK1, SSBP1, ST13, ST3GAL2, ST6GAL1, STAB2, STAMBP, STARD5, STAT5A, STAT5B, STIM1, STING1, STK10, STK11IP, STK17B, STK36, STN1, STOML2, STRN4, STT3A, STXBP5, STYXL1, SUCLG1, SUDS3, SUMO1, SWAP70, SYK, SYMPK, SYNJ2, SYNRG, TAB1, TACC1, TADA1, TAF11, TAF2, TAF8, TANC1, TAOK3, TARDBP, TARS1, TARS3, TATDN2, TBC1D31, TBC1D8B, TBC1D9B, TBCA, TCERG1, TCHP, TCL1A, TCOF1, TCP1, TDG, TDP1, TDRD1, TDRD7, TEC, TECPR2, TEDC2, TEF, TENT2, TEP1, TERF2IP, TESC, TESPA1, TFAP2B, TFEB, TGIF2, THOC5, THOC7, TIMM8B, TIMP1, TIPE1, TLR10, TLR7, TM7SF3, TMEM128, TMEM143, TMEM161B, TMEM164, TMEM175, TMEM209, TMEM263, TMEM41B, TMEM43, TMEM70, TNFRSF13C, TNFRSF19, TNKS2, TNPO2, TNRC6A, TNS3, TOB2, TOMM5, TONSL, TOPORS, TOX4, TPD52, TPM4, TPMT, TPRKB, TRAF3, TRANK1, TRAP1, TRAPPC1, TRAPPC3, TRAPPC6A, TRAPPC9, TRIM27, TRIM28, TRIM37, TRIM44, TRIM5, TRIM51, TRIM56, TRIM6, TRIM6-TRIM34, TRIM68, TRIM8, TRIP13, TRIP4, TRMT6, TRPC4AP, TSEN2, TSLIG1, TSLIG3B, TSPO, TTC14, TTC21B, TTC27, TTC3, TTC33, TTI1, TTL, TTN, TTR, TUBB4B, TUBGCP4, TUT1, TUT4, U2AF1, U2AF2, UBA6, UBE2E1, UBE2NL, UBFD1, UBQLN1, UBR3, UBTD2, UBXN7, UCKL1, UNG, UQCRH, URB1, URGCP, UROD, USP13, USP15, USP18, USP19, USP20, USP24, USP27X, USP28, USP49, USP5, USP53, USP9X, UTP11, UTP15, UTP3, UTP6, VARS1, VAV2, VCAN, VEZT, VIPAS39, VKORC1, VPS13B, VPS13D, VPS26A, VTA1, VWA8, WAPL, WARS1, WASHC2A, WDR35, WDR4, WDR45B, WDR62, WDR70, WDR76, WDR82, WDR91, WIPF2, WTAP, XAB2, YIPF2, YJEFN3, YTHDC2, YWHAB, ZBTB11, ZBTB32, ZBTB40, ZBTB43, ZBTB48, ZBTB5, ZBTB6, ZC3H3, ZC3HAV1, ZFAND5, ZFP82, ZFP91, ZG16B, ZMPSTE24, ZMYM2, ZMYND11, ZMYND8, ZNF175, ZNF207, ZNF224, ZNF26, ZNF280D, ZNF318, ZNF343, ZNF407, ZNF419, ZNF451, ZNF462, ZNF484, ZNF548, ZNF567, ZNF583, ZNF619, ZNF638, ZNF644, ZNF682, ZNF700, ZNF750, ZNF777, ZNF805, ZNF92, ZNFX1, ZPR1, ZRANB3, ZSCAN16, ZSCAN29, ZSWIM3, ZSWIM6, ZYG11A, ZYX, ZZEF1
